Source: Rummagene, which extracts columns of genes from supplementary tables. Genes are given as human symbols even where the study used another organism, and not in the table's order.

Genes (11): COL4A1 PECAM1 GAPDH FLT1 FN1 FGF2 COL1A1 LAMA4 MMP9 VEGFA MMP2
Column: mr-35-306.nxml-Table_1-Genes

Paper: PMC12393067
